Paper: PMC7186862
Source: Rummagene, which extracts columns of genes from supplementary tables. Genes are given as human symbols even where the study used another organism, and not in the table's order.

Column: fgene-11-00373.nxml--Reported_genes
Caption: To provide the reader with a synopsis, Tables 1, **2**  BMI independent loci associated with measures of body fat distribution adjusted for BMI (WC adjusted for BMI: WCadjBMI; HC adjusted for BMI: HCadjBMI; and WHR adjusted for BMI: WHCadjBMI; for complete overview of the results see Supplementary Table S4)HLA-DRB1HACE1CENPWSRPK2PITPNM2DNAH10, CCDC92DYM
Genes (6): CENPW, DYM, SRPK2, HLA-DRB1, PITPNM2, HACE1

Column: Data_Sheet_2.xlsx-Tab_S2_Studies_n_1005_SNPs-Unnamed_12; Data_Sheet_2.xlsx-Table_S5_MDD_results-Unnamed_12
Caption: (obesity), (ii) body composition, and/or (iii) body fat distribution (Figure 1, search terms in **Supplementary Table S1**)  Click here for additional data file
Genes (461): GLYAT, SLC35D2, CYP17A1, PIK3R3, MLC1, SLC39A13, GRID1, CCNL1, OLFM4, GORAB, FANCL, SFXN2, GSDMC, HLA-DRB5, TFAP2B, COL4A1, PRKCH, BPTF, RALYL, PGPEP1, GNAS, HNF4G, ZFHX3, AGBL4, CRTC1, SMAD6, FNDC3B, BDNF, MAGI2, GPRC5B, NT5DC2, LCORL, ACAN, STXBP6, VPS13C, KLF13, MC4R, NTNG1, TMEM38B, NDUFS4, PRMT7, NRXN2, EYA2, NSD1, H2AC12, TOMM40, AUTS2, ATAD5, GNAT2, GALNT10, ZBTB10, BDKRB2, IL13RA1, B3GALNT2, GNPDA2, PCSK5, VEGFA, WNT4, KCNJ11, GP2, ADCY9, BMP6, ATP13A2, PAX5, TRIM66, LEKR1, RYBP, SPRY2, LY86, SUZ12, SPATA33, ZNF608, EEF1G, PPARG, DNAH10, UBE2E2, CEBPA, NFKBIA, HLA-DRB1, NRXN1, ANKRD55, HHIP, HLX, HOXC13, FBXW11, KNTC1, MEIS1, CCDC171, ADAP2, JAZF1, CCDC91, ZNF664, LRP1B, SRPK2, GCKR, ANKS1A, CDK5RAP1, FNBP4, ZNF462, PEMT, APOA5, FAM13A, CACNB2, UQCC1, GAB2, RASGEF1A, TBX15, NEGR1, GNA12, ITIH3, MEF2C, ADAMTS3, BCL2, RFLNA, KCTD19, NUCKS1, ZNF678, MAF, CCDC92, ZNRF3, ATXN1, TOP2A, RFT1, BCKDHB, CELF1, EPB41L1, ADCY5, PITPNM2, TUFM, BRINP3, COL4A4, GON4L, RGS17, STAG1, KLHL32, DDX42, GRB14, RAI1, DMXL2, VIRMA, WDR41, RIT2, ALPK1, BAZ1B, ADRB1, ELAVL4, ZBTB38, CDH7, HOXB5, CCDC66, MYL2, KCNK3, PRKD1, IGF2BP2, ASB4, STX1B, KCNMA1, CTRB2, CEP120, RFX7, NKX2-6, SLC22A4, ETV5, BTBD7, SINHCAF, VGLL4, TGFB2, ZNF536, GBE1, MICA, SUFU, SLC25A37, PRKN, DMD, GPR61, PLCE1, FILIP1, DCST2, LMX1B, TSC22D2, NPR3, TRHR, HIP1, PCSK1, MLLT10, SKAP1, HOXC5, TAF4, RABEP1, ZNF512, SWI5, PRKG2, ZFP64, GDF5, NUDT3, ZRANB3, VPS53, PSME4, EPB41L4B, PBRM1, CTSS, USP37, ARAP1, COL6A1, HOXA11, CBLN1, TMEM229B, SLC22A3, PRRX1, MTCH2, MRAS, HNF1B, HIF1AN, CALCR, ADAMTS10, CPEB4, ARL15, CMIP, L3MBTL3, HS6ST3, SMG6, ADARB1, BTNL2, DNAJC1, EBLN1, KCNQ1, PACS1, LOXL1, NCAM2, LMOD1, TMEM18, HSD17B12, CDK6, ERBB4, TCF7L2, CADM2, MAP3K1, CALCRL, SERPINH1, GPR101, ZNF133, MYO1F, LRFN2, TNNI3K, CPA5, MOV10, ITGB8, THNSL2, CCNJL, PACSIN1, CABLES1, KCTD15, LRRC36, NRXN3, SMAD3, WNT2B, CENPW, RPL27A, CREB1, ZPR1, FPGT-TNNI3K, LYPLAL1, MMS22L, KLF14, MSC, NKX3-1, MACROD1, STK39, LTBP1, SCARB2, TLE3, EZH2, FUBP1, HECTD4, B4GALNT3, HDAC11, DYM, HOXC12, ELP3, DNMT3A, INSR, HMGA1, JADE2, TRIP11, FER, SBK1, ALDH2, TAL1, FOXO3, ADAMTS17, KLHL31, ADAMTSL3, SCAND1, PLXND1, BUD13, LIN28B, FBXL17, ILRUN, NID2, RBBP6, ZSCAN2, GPC6, ATXN2L, TNRC6B, ETS2, PTCH1, ADAMTS9, RARB, AKTIP, TLR4, CLIP1, WHRN, SSX2IP, HIVEP1, SNX10, EYA1, UNC79, TSEN15, PTBP2, NLRC3, KLC1, NT5C2, ZZZ3, RPTOR, PDE3B, KCNJ2, SLBP, RAB27B, MSRA, COL6A5, CCDC121, IGF2BP1, DLEU7, GRAMD2B, EBF1, ZNF169, DCC, NFE2L3, REEP3, HMGA2, MFAP2, FTO, EHBP1, CNTN5, EYS, PTPDC1, OTUD4, UBE2E3, SEMA6D, SLC22A2, LINGO2, EFEMP1, DIS3L2, ABO, PDXDC1, BCDIN3D, ITGB6, NMU, IGF2BP3, KLF9, MAB21L4, ATP2A1, CRB1, NTRK2, RASA2, HMGXB4, KCNJ12, NEK4, NAV1, PPP2R3A, FIGN, BMP2, ZSWIM6, CETP, GIPC2, CDKAL1, AMZ1, IRS1, NCOA1, CPNE4, RBFOX1, HERC4, SEMA4D, INTS7, ADCY3, CEP295, NUCB2, ZFAT, CADM1, NCOA6, SLC30A8, PEPD, ADAM23, RMC1, MAP2K5, PLAG1, SLC39A8, PAPPA2, CRADD, ZC3H4, ZMIZ1, QPCTL, IFNGR1, FAF1, SEC16B, NADK, JUND, POC5, DNAJB4, ZNF423, MCM6, GRP, SOX11, FAIM2, DNM3, HLA-DRA, LEPR, MTIF3, LEMD2, POMC, LIN7C, TCF19, RSPO3, GIPR, ZC3H11B, MTMR11, COBLL1, BLTP3A, TCF12, ARHGEF28, MRPS22, ETAA1, ABCA1, HACE1, NF1, SPATA31H1, BOD1, MAP3K12, CORO7, ANKS6, ADGRG6, ITIH4, GGNBP2, FHIT, SH2B1, RREB1, DOT1L, FGFR4, PAX6, NPPC, GMDS, FRS2, SERPINA10, MATK, SF3B4, PPM1A, CCK, KAT8, ITIH1, SPAG17, CNPY2

Column: Data_Sheet_2.xlsx-Table_S4_Results_p_0_05-Unnamed_13
Caption: (obesity), (ii) body composition, and/or (iii) body fat distribution (Figure 1, search terms in **Supplementary Table S1**)  Click here for additional data file
Genes (341): ZC3H4, RAI1, TRIM66, TMEM18, ZNF169, STAG1, STK39, PITPNM2, FBXL17, ZRANB3, NPPC, MAP2K5, IL13RA1, SMG6, GNA12, TAL1, PLAG1, SFXN2, PCSK5, SLC39A8, CPA5, BLTP3A, ZNF512, BOD1, BMP2, NPR3, RIT2, ETAA1, IGF2BP2, ALPK1, GNAT2, SEC16B, MMS22L, COL4A1, ZBTB38, IRS1, SH2B1, KCNJ11, EBF1, ADGRG6, ITIH1, NEGR1, JUND, PTPDC1, HIP1, PTCH1, ZNRF3, HIVEP1, EHBP1, L3MBTL3, ELAVL4, SWI5, GCKR, SERPINH1, LRP1B, NID2, LEPR, KCNMA1, PRKG2, GRAMD2B, HLA-DRA, SLC25A37, SPATA33, VPS53, BRINP3, PAX5, NMU, ITIH4, TUFM, CADM2, CDK6, NCOA1, CCNJL, ILRUN, CDKAL1, HLA-DRB1, ATXN2L, ABO, SMAD3, SLC22A4, RPL27A, CMIP, FIGN, OLFM4, KCTD15, IGF2BP1, DNAH10, TLE3, ZBTB10, ADAMTS17, POMC, CETP, JADE2, PSME4, ZSCAN2, GIPR, ARL15, RSPO3, SBK1, RALYL, BDNF, EPB41L4B, CYP17A1, CCDC91, NRXN3, ITIH3, THNSL2, HECTD4, HOXA11, DIS3L2, NT5DC2, TNNI3K, DMXL2, ATAD5, PLCE1, ZNF423, PRMT7, GPRC5B, SLC39A13, MFAP2, FILIP1, HMGA2, TCF19, ARAP1, ADAMTS9, EPB41L1, LYPLAL1, TMEM38B, LINGO2, MAB21L4, PDXDC1, DLEU7, JAZF1, PRKD1, ZNF462, CNPY2, GPR61, PGPEP1, ADARB1, EEF1G, RREB1, APOA5, MACROD1, HMGA1, ZZZ3, PRKN, PACS1, SLC30A8, QPCTL, CELF1, ZFHX3, ADCY3, CCDC121, HLX, NKX3-1, RMC1, ETV5, FTO, SMAD6, FBXW11, CACNB2, H2AC12, COL6A5, GAB2, RFT1, SRPK2, UBE2E2, ZNF664, PEPD, UBE2E3, REEP3, UNC79, ANKRD55, KCTD19, TGFB2, ZFP64, SNX10, SPRY2, TAF4, MEF2C, TBX15, SCAND1, TSEN15, TRHR, CRTC1, NCAM2, KLHL31, CALCR, KLF9, GBE1, AGBL4, MEIS1, TFAP2B, CCDC171, INSR, ZNF608, PLXND1, CORO7, ADCY9, SPATA31H1, LRRC36, NUCB2, FAM13A, HNF4G, LCORL, ARHGEF28, CCK, PPARG, AKTIP, RAB27B, SKAP1, KNTC1, GRID1, SLC35D2, ERBB4, DCST2, HOXB5, ACAN, MCM6, ATP2A1, RYBP, KLHL32, CLIP1, MTMR11, POC5, HDAC11, MTCH2, ZNF133, PPP2R3A, TNRC6B, GPR101, KAT8, RFX7, NF1, FANCL, VIRMA, CEP120, SLC22A2, HLA-DRB5, ADAMTSL3, NLRC3, KCNJ12, NFE2L3, CREB1, FHIT, MOV10, SUFU, AUTS2, ZFAT, PTBP2, PAX6, EFEMP1, ZNF536, BPTF, MAP3K1, FUBP1, NKX2-6, DNMT3A, GIPC2, KCNQ1, CNTN5, RGS17, COL6A1, ASB4, ANKS1A, BCKDHB, GALNT10, NCOA6, NRXN2, DMD, CADM1, CBLN1, CRB1, BTNL2, HACE1, DYM, NFKBIA, LEKR1, ANKS6, CEBPA, DDX42, FOXO3, CTRB2, SF3B4, SEMA6D, HOXC13, ADAP2, GNPDA2, LMOD1, RBBP6, PBRM1, BTBD7, CPEB4, LEMD2, PPM1A, SCARB2, HS6ST3, CDH7, CALCRL, TCF7L2, RARB, LIN28B, FNBP4, ZSWIM6, RASA2, NAV1, CTSS, TLR4, NEK4, FER, TCF12, KLF14, PIK3R3, ADAMTS3, CENPW, KLC1, ETS2, SPAG17, TOP2A, FPGT-TNNI3K, NUCKS1, FAF1, LMX1B, STX1B, DNAJB4, CCDC92, MC4R, HHIP, ADCY5, KCNJ2, CABLES1, VEGFA, RABEP1, INTS7, GON4L, PCSK1, NT5C2, FGFR4, GGNBP2, PAPPA2, CCDC66

Column: Data_Sheet_2.xlsx-Table_S4_Results_p_0_05-Unnamed_14
Caption: (obesity), (ii) body composition, and/or (iii) body fat distribution (Figure 1, search terms in **Supplementary Table S1**)  Click here for additional data file
Genes (242): RABEP1, TLE3, CNBD2, CPEB4, REEP3, NT5DC2, DNMT3A, ANKS1A, VPS53, MOV10, SUFU, SLC35D2, KCNJ12, COL4A1, NCAM2, RASA2, EBF1, NRXN3, EPB41L1, SPATA31H1, ADCY9, SMG6, NCOA1, ADGRG6, RBBP6, ZZZ3, SMAD6, ZBTB38, PTCH1, CCDC92, CMIP, L3MBTL3, NEK4, ITIH4, TSEN34, ADCY5, TSEN15, PDE1C, ACKR1, INSR, ZNRF3, EEF1G, DMD, FTO, ARAP1, NID2, JAZF1, NT5C2, ADAMTS17, LRP1B, KCNJ11, IGF2BP2, PRMT7, FAF1, LINGO2, ADCY3, GRID1, PLCE1, MTMR11, COBLL1, ZNF169, PEPD, TOP2A, DMXL2, LIN28B, MAP2K5, MTCH2, EFR3B, RABEP2, ZRANB3, LMX1B, ANKS6, VIRMA, STK39, TRIM66, TCF12, CNPY2, ZNF512, TAL1, RYBP, GGNBP2, ZPR1, RARB, PACS1, PAX6, HHIP, SWI5, RAB27B, SH2B1, RFT1, HIP1, GBE1, IL13RA1, POC5, ANAPC13, ADAMTSL3, LRRC36, ADARB1, ZFAT, TFAP2B, SERPINH1, TNRC6B, HS6ST3, ZC3H4, PCSK5, NMU, SPATA33, CRTC1, CEP120, NUCB2, BRINP3, IGF2BP1, PLAG1, LHX2, STK33, CENPW, ALPK1, GCKR, TCF7L2, ATAD5, MTNR1B, GPR61, SLC39A13, FIGN, NISCH, NCOA6, CCR3, NLRC3, DIS3L2, RFX7, PPP2R3A, KCTD19, KAT8, EHBP1, ZNF462, GPR101, JADE2, ZNF133, SFXN2, BPTF, KCNQ1, NECTIN2, MC4R, PRKN, HOXA11, TBX15, CADM2, SLC39A8, BLTP3A, PPARG, SBK1, AKAP6, SNX10, HECTD4, FER, KLC1, DNAJB4, CLIP1, CRB1, TGFB2, DDX42, PAX5, MEIS1, MMS22L, PDXDC1, SCARB2, TAF4, ACAN, CABLES1, CCDC171, PSME4, LCORL, LMOD1, APOA5, KNTC1, CDH7, CADM1, BCKDHB, AUTS2, COL6A5, CDK6, SKAP1, NRXN2, ARL15, DNM3, CTSS, FAM13A, GPN1, CNTN5, AGBL4, ASB4, DNAH10, KCNMA1, HIVEP1, MCM6, QPCTL, GNAT2, EFEMP1, TUFM, INTS7, CDKAL1, ELAVL4, ZSWIM6, GIPR, CCDC91, UNC79, FBXL17, PBRM1, RGS17, ZNF536, CACNB2, RREB1, DCST2, CYP17A1, HLA-DRA, TRHR, STAG1, STX1B, ZNF423, CALCR, FHIT, PGPEP1, CELF1, RAI1, GON4L, PLXND1, MTIF3, ITIH3, ILRUN, CCK, SRPK2, FOXO3, FNBP4, SEMA6D, ETV5, BDNF, BTBD7, ZFHX3, LEPR, KLHL32, HMGA2, ITIH1
